Paper: PMC12371254
Source: Rummagene, which extracts columns of genes from supplementary tables. Genes are given as human symbols even where the study used another organism, and not in the table's order.

Column: IMT2-4-e70060-s002.xlsx-S8-Unnamed_5
Genes (87): ADD2, ADGRB3, ALDH2, ARF5, ARG2, ARL4D, ASCL2, ATP5MGL, BARX1, BRINP1, CAMK4, CCDC12, CLEC2D, COA3, CPXM2, CXCL14, DGKB, DHDH, DKK3, DMRTC1, EGFL7, ELFN1, ERLN, FAIM2, FFAR4, FSTL4, FTCD, GABRA2, GAD1, GLB1L3, GOLT1A, H4C14, HGF, HNF1A, HSD17B13, IGFBP7, IRF8, KCNAB2, KCNJ3, LSAMP, MAP1LC3B2, MOXD1, MR1, MSN, MSS51, NACA2, NEFL, NHLH2, NSG1, OPLAH, OXR1, PAX5, PCDH20, PCDHB6, PCDHB7, PCOLCE2, PDZK1, PHACTR1, PLA1A, PPFIBP2, PPIAL4G, PPP1R1A, PTCHD1, RAMP3, RGS6, SCN7A, SDK2, SERF1A, SGK2, SIX1, SLITRK4, SLX1A, SMN2, SMPDL3A, SNX7, SPARCL1, ST8SIA1, SYT1, TBX2, TMED6, TSHR, TSPAN5, TTR, U2AF1, UPK3B, YPEL4, ZDHHC22

Column: IMT2-4-e70060-s002.xlsx-S9-Unnamed_5
Genes (367): A1CF, A4GALT, ABCB10, ABCC9, ABLIM2, ACOT7, ACSL1, ADAMTS18, ADCY1, ADD3, ADGRG2, ADGRL1, AFF3, AGT, AK5, AMN, AMOTL1, ANG, ANGEL1, ANK2, ANK3, ANKS1B, ANXA13, AOX1, APOH, AQP3, ARNT2, ARRB1, ARX, ASGR1, ASPNAT, ATF7IP2, AZGP1, B4GALT6, BAIAP2, BAIAP3, BAMBI, BCAM, BHMT, BHMT2, BOC, BPHL, BRI3BP, BTBD8, C19orf81, C2orf72, CACNA1C, CACNA1H, CACNA2D1, CACNA2D2, CALB1, CALY, CAMK2N2, CAMSAP3, CARD10, CDCP1, CDH10, CDHR3, CDHR5, CDK10, CDK5R2, CDKN2A, CEACAM1, CEP126, CGN, CGREF1, CHKB, CHRM3, CITED4, CLCN5, CLEC11A, CLRN3, CMTM8, CNNM3, COG5, COL9A2, CPM, CPT1A, CPVL, CRACDL, CRTC3, CRY2, CTNND2, CTPS2, CXADR, CXXC4, CYP27A1, CYP4F3, DDHD1, DEFB1, DEGS2, DENND11, DEPTOR, DGKH, DIPK1B, DIRAS3, DOCK8, DOP1B, DPP10, DPYD, DSCAML1, DSP, EFNA1, EGR3, ELOVL2, EMP2, ENPP1, ENPP2, EPB41L2, ERBB3, ETNK2, ETV1, EYA4, F10, FAAH, FAHD2B, FAM117A, FAM131C, FAM162B, FAM169A, FAM174B, FAM20C, FAXDC2, FBLIM1, FBXL16, FFAR4, FGD6, FGF14, FGFR4, FKBP1B, FOSB, FOXP4, FRMD4B, FRZB, FURIN, FUT8, FXYD2, FXYD3, FYCO1, FZD5, GAREM1, GAS2, GBA1, GCNT2, GDAP1L1, GFOD2, GHRL, GIGYF1, GIPR, GK5, GNAL, GNAZ, GNS, GP1BB, GPC6, GPD2, GPR27, GPRASP1, GRAMD1B, GRK3, HEPACAM2, HES4, HGD, HIVEP3, HLA-F, HMGCS2, HNF4A, HOMER1, HPN, HSPA2, ICA1L, IGFBPL1, IL13RA2, IL1RAP, INPP4B, ITGB8, ITM2C, JAKMIP2, JSRP1, KANK1, KCNH2, KCNH6, KCNJ3, KCNJ8, KCTD12, KIF13B, KLF16, LDLRAD4, LGALS3BP, LHFPL4, LMTK1, LRMDA, LRP5, LTBP3, LY6H, MAB21L4, MAPK3, MAPK4, MAPK8IP2, MBOAT4, MCOLN3, MDFIC, MEIS2, MICALL2, MLLT3, MLPH, MLYCD, MMD, MS4A8, MSRB1, MTMR4, MYRF, MYT1L, N4BP2, NAAA, NAGLU, NALCN, NAV2, NBEAL2, NDST1, NEDD9, NEURL1, NFIA, NIPA1, NIPSNAP1, NNMT, NPAS3, NPHP4, NPW, NRG1, NSG2, NUDT19, NUDT4, OBSL1, OCLN, OCRL, OLFML3, PCBP4, PCSK1, PDE1C, PDE3A, PDE8B, PDE9A, PDLIM4, PDPR, PDXP, PDZK1, PEG10, PGPEP1, PHGR1, PI4K2B, PI4KA, PKIB, PLAAT4, PLAC8, PLAG1, PLEKHB1, PLEKHG3, PLS1, PLXNB1, PLXNB2, PNPO, PPFIA3, PPP2R2C, PRG4, PRICKLE2, PRKAR1B, PRKCD, PROC, PROS1, PROX1, PTK7, PTPRF, PTPRT, PXMP2, PYCARD, RAB17, RAP1GAP, RAPGEF4, RBMS1, REC8, RIMBP2, RIPPLY3, RNASE4, RNF2, RTN1, SACK1F, SAMD5, SCN3A, SEMA3E, SERPINA1, SERPINA10, SEZ6L, SHROOM3, SLC12A5, SLC16A12, SLC17A5, SLC38A1, SLC38A10, SLC44A3, SLC8A1, SMOC1, SMPD1, SNCA, SNTA1, SNTG1, SORBS2, SOWAHA, SOX9, SPINK1, SPON2, SPTAN1, SPTB, SPTSSB, SRRM3, SRRM4, SSTR1, SSTR2, ST3GAL6, STXBP6, SUCNR1, SVOP, SYNJ2, TAMALIN, TBC1D24, TENT5A, TESC, TEX2, TFF3, THSD4, TLR2, TM4SF4, TM4SF5, TMED6, TMED8, TMEM131L, TMEM176A, TMEM176B, TMEM45B, TMEM74B, TMEM86B, TOR1B, TOX, TOX3, TP53INP1, TPCN1, TRAPPC6A, TRNP1, TTC38, TTN, TUBB2B, UCP2, UGT2B4, UNC80, USP31, VEGFB, VIL1, VNN1, VSTM2L, VTN, VWA5B2, WEE1, WNK2, WNT2B, XKR4, ZBED1, ZKSCAN1

Column: IMT2-4-e70060-s002.xlsx-S15-Table_S15_Human_transcription_factor_TF_list
Genes (1874): A1CF, ABCF2, ABL1, ACAA1, ACO1, ADARB1, ADNP, ADNP2, AEBP2, AFF4, AGAP2, AGGF1, AGMAT, AHCTF1, AHDC1, AHR, AHRR, AIRE, AKR1A1, ALX1, ALX3, ALX4, ANHX, ANXA1, ANXA11, APEX1, APEX2, AR, ARFGAP1, ARG1, ARG2, ARGFX, ARID3A, ARID3B, ARID3C, ARID5A, ARID5B, ARNT, ARNT2, ARX, ASAP3, ASCC1, ASCL1, ASCL2, ASH2L, ASPSCR1, ATF1, ATF2, ATF3, ATF4, ATF5, ATF6, ATF6B, ATF7, ATF7-NPFF, ATOH1, ATOH7, ATOH8, AVEN, BACH1, BACH2, BAD, BANP, BARHL1, BARHL2, BARX1, BARX2, BATF, BATF3, BAX, BBX, BCL11A, BCL11B, BCL3, BCL6, BCL6B, BCLAF1, BDP1, BHLHA15, BHLHE22, BHLHE23, BHLHE40, BHLHE41, BMAL1, BMAL2, BNC1, BNC2, BOLL, BORCS8-MEF2B, BPTF, BRCA1, BRF1, BRF2, BSX, C19orf25, CANX, CARF, CAT, CBFA2T2, CBFB, CBX7, CCDC169-SOHLH2, CCDC25, CCN5, CCNT2, CD59, CDC5L, CDK2AP1, CDX1, CDX2, CDX4, CEBPA, CEBPB, CEBPD, CEBPE, CEBPG, CEBPZ, CELF4, CELF5, CELF6, CENPB, CERS2, CERS3, CERS4, CERS5, CERS6, CFL2, CHAMP1, CHD1, CHD2, CHURC1, CIC, CKMT1B, CLK1, CLOCK, CNOT3, CNOT4, CNOT6, CPEB1, CPHXL, CPSF4, CPTP, CREB1, CREB3, CREB3L1, CREB3L2, CREB3L4, CREB5, CREBL2, CREBZF, CREM, CRTC2, CRX, CSNK2B, CSTF2, CTBP1, CTCF, CTCFL, CTNNB1, CUX1, CUX2, CXXC1, CXXC5, CYB5R1, CYCS, DAB2, DACH1, DAZAP1, DBP, DBX1, DBX2, DDIT3, DDX20, DDX4, DDX43, DDX53, DEAF1, DGCR8, DHX36, DIABLO, DIDO1, DIS3, DLX1, DLX2, DLX3, DLX4, DLX5, DLX6, DMAP1, DMBX1, DMC1, DMRT1, DMRT2, DMRT3, DMRTA1, DMRTA2, DMRTB1, DMRTC2, DNAJC21, DNMT1, DNMT3A, DNTTIP1, DPF1, DPF2, DPRX, DR1, DRAP1, DRGX, DTL, DUS3L, DUSP22, DUSP26, DUX4, DUXA, E2F1, E2F2, E2F3, E2F4, E2F5, E2F6, E2F7, E2F8, E4F1, EBF1, EBF2, EBF3, EBF4, ECSIT, EDN1, EEF1AKMT3, EEF1D, EGR1, EGR2, EGR3, EGR4, EHF, EIF5A2, ELF1, ELF2, ELF3, ELF4, ELF5, ELK1, ELK3, ELK4, EMX1, EMX2, EN1, EN2, ENO1, EOMES, EP300, EPAS1, ERF, ERG, ESR1, ESR2, ESRP1, ESRP2, ESRRA, ESRRB, ESRRG, ESX1, ETFB, ETS1, ETS2, ETV1, ETV2, ETV3, ETV4, ETV5, ETV6, ETV7, EVX1, EVX2, EWSR1, EXO5, EXOSC3, EZH2, EZR, FAAP24, FANK1, FBXL19, FERD3L, FEV, FEZ1, FEZF1, FEZF2, FGF19, FHL2, FIGLA, FIP1L1, FIZ1, FLI1, FOS, FOSB, FOSL1, FOSL2, FOXA1, FOXA2, FOXA3, FOXB1, FOXB2, FOXC1, FOXC2, FOXD1, FOXD2, FOXD3, FOXD4, FOXD4L1, FOXD4L3, FOXD4L4, FOXD4L5, FOXD4L6, FOXE1, FOXE3, FOXF1, FOXF2, FOXG1, FOXH1, FOXI1, FOXJ1, FOXJ2, FOXJ3, FOXK1, FOXK2, FOXL1, FOXL2, FOXL3, FOXM1, FOXN1, FOXN2, FOXN3, FOXN4, FOXO1, FOXO3, FOXO4, FOXO6, FOXP1, FOXP2, FOXP3, FOXP4, FOXQ1, FOXR1, FOXR2, FOXS1, FREM1, FUBP1, GABPA, GABPB1, GADD45A, GAR1, GATA1, GATA2, GATA3, GATA4, GATA5, GATA6, GATAD1, GATAD2A, GBX1, GBX2, GCM1, GCM2, GFI1, GFI1B, GIT2, GLI1, GLI2, GLI3, GLI4, GLIS1, GLIS2, GLIS3, GLYCTK, GMEB1, GMEB2, GOT1, GPAM, GPANK1, GPBP1L1, GPD1, GRHL1, GRHL2, GRHL3, GRHPR, GSC, GSC2, GSX1, GSX2, GTF2A1, GTF2A1L, GTF2A2, GTF2B, GTF2F1, GTF2H3, GTF2I, GTF2IRD1, GTF3A, GTF3C2, GTF3C5, GTPBP1, GTPBP6, GZF1, H1-10, H2AC21, H2AZ1, H2BC15, H2BC21, HADHB, HAND1, HAND2, HBP1, HCFC1, HCFC2, HCLS1, HDAC1, HDAC2, HDAC3, HDAC8, HDX, HELT, HES1, HES2, HES4, HES5, HES6, HES7, HESX1, HEY1, HEY2, HEYL, HHAT, HHEX, HIC1, HIC2, HIF1A, HIF3A, HINFP, HIRIP3, HIVEP1, HIVEP2, HIVEP3, HLCS, HLF, HLTF, HLX, HMBOX1, HMG20A, HMG20B, HMGA1, HMGA2, HMGB1, HMGB2, HMGB3, HMGB4, HMGXB3, HMGXB4, HMX1, HMX2, HMX3, HNF1A, HNF1B, HNF4A, HNF4G, HNRNPA0, HNRNPA1, HNRNPC, HNRNPH3, HNRNPLL, HNRNPUL1, HOMEZ, HOXA1, HOXA10, HOXA11, HOXA13, HOXA2, HOXA3, HOXA4, HOXA5, HOXA6, HOXA7, HOXA9, HOXB1, HOXB13, HOXB2, HOXB3, HOXB4, HOXB5, HOXB6, HOXB7, HOXB8, HOXB9, HOXC10, HOXC11, HOXC12, HOXC13, HOXC4, HOXC5, HOXC6, HOXC8, HOXC9, HOXD1, HOXD10, HOXD11, HOXD12, HOXD13, HOXD3, HOXD4, HOXD8, HOXD9, HP1BP3, HSF1, HSF2, HSF4, HSF5, HSFY1, HSFY2, HSPA1L, HSPA5, HTATIP2, HUNK, ID1, ID2, ID4, IKZF1, IKZF2, IKZF3, IKZF4, IKZF5, IL21, IL24, ILF2, ILF3, ING3, ING4, INSM1, INSM2, IRF1, IRF2, IRF3, IRF4, IRF5, IRF6, IRF7, IRF8, IRF9, IRX1, IRX2, IRX3, IRX4, IRX5, IRX6, ISL1, ISL2, ISX, IVD, JAZF1, JDP2, JRK, JRKL, JUN, JUNB, JUND, KAT7, KCNIP1, KDM2A, KDM2B, KDM4A, KDM4B, KDM4C, KDM4D, KDM4E, KDM5A, KDM5D, KDM7A, KHDC4, KIF22, KLF1, KLF10, KLF11, KLF12, KLF13, KLF14, KLF15, KLF16, KLF17, KLF18, KLF2, KLF3, KLF4, KLF5, KLF6, KLF7, KLF8, KLF9, KLRG1, KMT2A, KMT2B, KRABD5, LARP1, LARP4, LAS1L, LBX1, LBX2, LCOR, LCORL, LDB1, LEF1, LHX1, LHX2, LHX3, LHX4, LHX5, LHX6, LHX8, LHX9, LIN28A, LIN28B, LMO2, LMX1A, LMX1B, LRRFIP1, LSM6, LTF, LUZP1, LUZP2, LYL1, MACROH2A1, MAF, MAFA, MAFB, MAFF, MAFG, MAFK, MAGEA8, MAGED4, MAGEF1, MAGOH, MAP4K2, MAPK1, MAX, MAZ, MBD1, MBD2, MBNL2, MBTPS2, MCTP2, MDM2, MECOM, MECP2, MED30, MEF2A, MEF2B, MEF2C, MEF2D, MEIS1, MEIS2, MEIS3, MELK, MEOX1, MEOX2, MESP1, MESP2, METTL14, METTL3, MEX3C, MGA, MIEF1, MIOS, MITF, MIXL1, MKX, MLLT10, MLX, MLXIP, MLXIPL, MNT, MNX1, MORN1, MRPL1, MRPL2, MRPS25, MSANTD3, MSC, MSGN1, MSI1, MSI2, MSRA, MSRB3, MSX1, MSX2, MTA3, MTERF1, MTF1, MTF2, MTHFD1, MXD1, MXD3, MXD4, MXI1, MYB, MYBL1, MYBL2, MYC, MYCL, MYCN, MYEF2, MYF5, MYF6, MYLK, MYNN, MYOD1, MYOG, MYPOP, MYRF, MZF1, NAGS, NANOG, NANOGP8, NANOS1, NAP1L1, NCALD, NCBP2, NCOA1, NCOA2, NCOA3, NCOR1, NCOR2, NELFA, NELFB, NEUROD1, NEUROD2, NEUROG1, NEUROG2, NEUROG3, NF1, NFAT5, NFATC1, NFATC2, NFATC3, NFATC4, NFE2, NFE2L1, NFE2L2, NFE2L3, NFIA, NFIB, NFIC, NFIL3, NFIX, NFKB1, NFKB2, NFX1, NFXL1, NFYA, NFYB, NFYC, NHLH1, NHLH2, NKX1-1, NKX1-2, NKX2-1, NKX2-2, NKX2-3, NKX2-4, NKX2-5, NKX2-6, NKX2-8, NKX3-1, NKX3-2, NKX6-1, NKX6-2, NKX6-3, NME1, NMI, NMRAL1, NNT, NOBOX, NOC2L, NONO, NOTO, NPAS2, NPAS4, NPDC1, NR0B1, NR1D1, NR1D2, NR1H2, NR1H3, NR1H4, NR1I2, NR1I3, NR2C1, NR2C2, NR2E1, NR2E3, NR2F1, NR2F2, NR2F6, NR3C1, NR3C2, NR4A1, NR4A2, NR4A3, NR5A1, NR5A2, NR6A1, NRF1, NRL, NUCB1, NUP107, NUP133, NXPH3, ODC1, OLIG1, OLIG2, OLIG3, ONECUT1, ONECUT2, ONECUT3, OSR1, OSR2, OTP, OTUD4, OTX1, OTX2, OVOL1, OVOL2, OVOL3, P4HB, PARP1, PATZ1, PAX1, PAX2, PAX3, PAX4, PAX5, PAX6, PAX7, PAX8, PAX9, PAXIP1, PBX1, PBX2, PBX3, PBX4, PCK2, PDCD11, PDE6H, PDLIM5, PDS5A, PDX1, PEG3, PGAM2, PGR, PHF1, PHF12, PHF2, PHF20, PHF21A, PHF8, PHLDA2, PHOX2A, PHOX2B, PHTF1, PICK1, PIK3C3, PIR, PITX1, PITX2, PITX3, PKM, PKNOX1, PKNOX2, PLAG1, PLAGL1, PLAGL2, PLG, PML, POLD2, POLE3, POLE4, POLI, POLR2A, POLR3A, POLR3G, POU1F1, POU2AF1, POU2F1, POU2F2, POU2F3, POU3F1, POU3F2, POU3F3, POU3F4, POU4F1, POU4F2, POU4F3, POU5F1, POU5F1B, POU6F1, POU6F2, PPARA, PPARD, PPARG, PPARGC1A, PPP1R10, PPP2R3B, PPP5C, PQBP1, PRDM1, PRDM10, PRDM11, PRDM12, PRDM13, PRDM14, PRDM15, PRDM16, PRDM4, PRDM5, PRDM6, PRDM7, PRDM9, PRDX5, PRKAA1, PRKAA2, PRNP, PROP1, PROX1, PROX2, PRRX1, PRRX2, PSMA6, PSMC2, PSMD12, PTCD1, PTF1A, PTPMT1, PUM3, PURA, PURG, R3HDM2, RAB14, RAB18, RAB2A, RAB7A, RAD21, RAN, RARA, RARB, RARG, RAX, RAX2, RB1, RBAK, RBBP5, RBBP9, RBFOX2, RBM17, RBM22, RBM3, RBM42, RBM7, RBM8A, RBMS1, RBPJ, RBPJL, RCOR1, REL, RELA, RELB, REST, RFC2, RFC3, RFX1, RFX2, RFX3, RFX4, RFX5, RFX6, RFX7, RFX8, RFXANK, RFXAP, RHOXF1, RHOXF2, RHOXF2B, RIOK2, RLF, RNASEH2C, RNF114, RNF138, RO60, RORA, RORB, RORC, RPL35, RPL6, RPP25, RPS10, RPS4X, RPS6KA5, RREB1, RTL8A, RUFY3, RUNX1, RUNX2, RUNX3, RUVBL1, RXRA, RXRB, RXRG, SALL1, SALL2, SALL3, SALL4, SATB1, SATB2, SCAND1, SCMH1, SCRT1, SCRT2, SCX, SEBOX, SEMA4A, SETBP1, SETDB1, SF1, SF3B1, SFPQ, SFT2D1, SHOX, SHOX2, SIM1, SIM2, SIN3A, SIRT6, SIX1, SIX2, SIX3, SIX4, SIX5, SIX6, SKI, SKOR1, SKOR2, SLC18A1, SMAD1, SMAD2, SMAD3, SMAD4, SMAD5, SMAD6, SMAD7, SMAD9, SMAP2, SMARCA1, SMARCA5, SMARCC1, SMARCC2, SMC3, SMPX, SMUG1, SNAI1, SNAI2, SNAI3, SNAPC4, SNAPC5, SND1, SNRNP70, SNRPB2, SOCS4, SOD1, SOHLH2, SOX1, SOX10, SOX11, SOX12, SOX13, SOX14, SOX15, SOX17, SOX18, SOX2, SOX21, SOX3, SOX30, SOX4, SOX5, SOX6, SOX7, SOX8, SOX9, SP1, SP100, SP110, SP140, SP2, SP3, SP4, SP5, SP6, SP7, SP8, SP9, SPAG7, SPATS2, SPDEF, SPI1, SPIB, SPIC, SPR, SPZ1, SRBD1, SREBF1, SREBF2, SRF, SRP9, SRRM3, SRY, SSBP3, SSRP1, SSX2, SSX3, STAT1, STAT2, STAT3, STAT4, STAT5A, STAT5B, STAT6, STAU2, STK40, STUB1, SUCLG1, TAF1, TAF1A, TAF1L, TAF6, TAF7, TAF9, TAGLN2, TAL1, TAL2, TBL1XR1, TBP, TBPL1, TBPL2, TBR1, TBX1, TBX10, TBX15, TBX18, TBX19, TBX2, TBX20, TBX21, TBX22, TBX3, TBX4, TBX5, TBX6, TBXT, TCEAL2, TCEAL6, TCF12, TCF15, TCF21, TCF23, TCF24, TCF3, TCF4, TCF7, TCF7L1, TCF7L2, TCFL5, TEAD1, TEAD2, TEAD3, TEAD4, TEF, TERF1, TERF2, TET1, TF, TFAM, TFAP2A, TFAP2B, TFAP2C, TFAP2D, TFAP2E, TFAP4, TFCP2, TFCP2L1, TFDP1, TFDP2, TFDP3, TFE3, TFEB, TFEC, TFF3, TGIF1, TGIF2, TGIF2LX, TGIF2LY, THAP1, THAP11, THAP12, THAP5, THOC2, THRA, THRB, TIA1, TIGD1, TIGD2, TIGD3, TIGD4, TIGD5, TIGD6, TIGD7, TIMELESS, TIMM44, TIMM8A, TLX1, TLX2, TLX3, TMEM33, TOB2, TOPORS, TP53, TP63, TP73, TPI1, TPPP, TRAF4, TRIB1, TRIB2, TRIB3, TRIM21, TRIM28, TRIM69, TRIP10, TRMO, TRMT1, TRPS1, TSC22D4, TSN, TSNAX, TULP1, TWIST1, TWIST2, U2AF1, UBB, UBE2K, UBE2V1, UBP1, UBTF, UBXN1, UGP2, UNCX, UQCRB, USF1, USF2, USP39, UTP18, VAMP3, VAX1, VAX2, VDR, VENTX, VEZF1, VPS4B, VPS72, VSX1, VSX2, WDR83, WRNIP1, WT1, XBP1, XG, XPA, XRCC1, YBX1, YEATS4, YOD1, YWHAE, YWHAZ, YY1, YY2, ZBED1, ZBED2, ZBED5, ZBED6, ZBTB1, ZBTB10, ZBTB11, ZBTB12, ZBTB14, ZBTB16, ZBTB17, ZBTB18, ZBTB2, ZBTB20, ZBTB21, ZBTB22, ZBTB24, ZBTB25, ZBTB26, ZBTB3, ZBTB32, ZBTB33, ZBTB34, ZBTB35, ZBTB37, ZBTB38, ZBTB39, ZBTB4, ZBTB40, ZBTB41, ZBTB42, ZBTB43, ZBTB44, ZBTB45, ZBTB46, ZBTB47, ZBTB48, ZBTB49, ZBTB5, ZBTB6, ZBTB7A, ZBTB7B, ZBTB7C, ZBTB8A, ZBTB8B, ZC3H7A, ZCCHC14, ZCCHC17, ZDHHC15, ZDHHC24, ZDHHC5, ZEB1, ZEB2, ZFHX2, ZFHX3, ZFP1, ZFP14, ZFP2, ZFP28, ZFP3, ZFP30, ZFP37, ZFP41, ZFP42, ZFP57, ZFP62, ZFP64, ZFP69, ZFP69B, ZFP82, ZFP90, ZFP91, ZFP92, ZFPM1, ZFX, ZFY, ZGPAT, ZHX1, ZHX2, ZHX3, ZIC1, ZIC2, ZIC3, ZIC4, ZIC5, ZIK1, ZIM2, ZIM3, ZKSCAN1, ZKSCAN2, ZKSCAN3, ZKSCAN4, ZKSCAN5, ZKSCAN7, ZKSCAN8, ZMAT2, ZMAT4, ZNF10, ZNF100, ZNF101, ZNF107, ZNF112, ZNF114, ZNF117, ZNF12, ZNF121, ZNF124, ZNF132, ZNF133, ZNF134, ZNF135, ZNF136, ZNF138, ZNF14, ZNF140, ZNF141, ZNF142, ZNF143, ZNF146, ZNF148, ZNF154, ZNF155, ZNF157, ZNF16, ZNF160, ZNF165, ZNF169, ZNF17, ZNF174, ZNF175, ZNF177, ZNF18, ZNF180, ZNF181, ZNF182, ZNF184, ZNF189, ZNF19, ZNF195, ZNF197, ZNF2, ZNF20, ZNF200, ZNF202, ZNF205, ZNF207, ZNF208, ZNF211, ZNF212, ZNF213, ZNF214, ZNF215, ZNF217, ZNF219, ZNF22, ZNF222, ZNF223, ZNF224, ZNF225, ZNF226, ZNF227, ZNF23, ZNF230, ZNF232, ZNF233, ZNF234, ZNF235, ZNF236, ZNF239, ZNF24, ZNF248, ZNF25, ZNF250, ZNF251, ZNF253, ZNF254, ZNF256, ZNF257, ZNF26, ZNF260, ZNF263, ZNF264, ZNF266, ZNF267, ZNF273, ZNF274, ZNF275, ZNF276, ZNF28, ZNF280A, ZNF280B, ZNF280D, ZNF281, ZNF282, ZNF283, ZNF284, ZNF285, ZNF286A, ZNF287, ZNF296, ZNF3, ZNF30, ZNF300, ZNF302, ZNF304, ZNF311, ZNF316, ZNF317, ZNF319, ZNF32, ZNF320, ZNF322, ZNF324, ZNF324B, ZNF326, ZNF329, ZNF331, ZNF333, ZNF334, ZNF335, ZNF337, ZNF33A, ZNF33B, ZNF34, ZNF341, ZNF343, ZNF345, ZNF35, ZNF350, ZNF354A, ZNF354B, ZNF354C, ZNF358, ZNF362, ZNF366, ZNF367, ZNF37A, ZNF382, ZNF383, ZNF384, ZNF385A, ZNF385D, ZNF391, ZNF394, ZNF396, ZNF397, ZNF398, ZNF404, ZNF407, ZNF408, ZNF41, ZNF410, ZNF414, ZNF415, ZNF416, ZNF417, ZNF418, ZNF419, ZNF420, ZNF423, ZNF425, ZNF426, ZNF429, ZNF43, ZNF430, ZNF431, ZNF432, ZNF433, ZNF436, ZNF438, ZNF439, ZNF44, ZNF440, ZNF441, ZNF442, ZNF443, ZNF444, ZNF445, ZNF449, ZNF45, ZNF451, ZNF454, ZNF460, ZNF461, ZNF462, ZNF467, ZNF468, ZNF470, ZNF471, ZNF479, ZNF48, ZNF480, ZNF483, ZNF484, ZNF485, ZNF486, ZNF487, ZNF490, ZNF491, ZNF492, ZNF493, ZNF496, ZNF497, ZNF500, ZNF501, ZNF502, ZNF503, ZNF506, ZNF507, ZNF510, ZNF511, ZNF512, ZNF513, ZNF514, ZNF516, ZNF517, ZNF518A, ZNF519, ZNF521, ZNF524, ZNF525, ZNF526, ZNF527, ZNF528, ZNF529, ZNF530, ZNF532, ZNF534, ZNF536, ZNF540, ZNF541, ZNF543, ZNF544, ZNF546, ZNF547, ZNF548, ZNF549, ZNF550, ZNF551, ZNF552, ZNF554, ZNF555, ZNF556, ZNF557, ZNF558, ZNF559, ZNF560, ZNF561, ZNF562, ZNF563, ZNF564, ZNF565, ZNF566, ZNF567, ZNF568, ZNF569, ZNF57, ZNF570, ZNF571, ZNF572, ZNF573, ZNF574, ZNF575, ZNF576, ZNF577, ZNF578, ZNF579, ZNF580, ZNF581, ZNF582, ZNF583, ZNF584, ZNF585A, ZNF585B, ZNF586, ZNF587, ZNF587B, ZNF589, ZNF592, ZNF594, ZNF595, ZNF596, ZNF597, ZNF598, ZNF599, ZNF600, ZNF605, ZNF606, ZNF607, ZNF610, ZNF611, ZNF613, ZNF614, ZNF615, ZNF616, ZNF619, ZNF620, ZNF621, ZNF622, ZNF623, ZNF624, ZNF625, ZNF626, ZNF627, ZNF628, ZNF629, ZNF630, ZNF639, ZNF641, ZNF644, ZNF646, ZNF648, ZNF649, ZNF652, ZNF653, ZNF654, ZNF655, ZNF658, ZNF66, ZNF660, ZNF662, ZNF664, ZNF665, ZNF667, ZNF668, ZNF669, ZNF670, ZNF671, ZNF672, ZNF674, ZNF675, ZNF676, ZNF677, ZNF678, ZNF679, ZNF680, ZNF681, ZNF682, ZNF683, ZNF684, ZNF687, ZNF688, ZNF689, ZNF69, ZNF691, ZNF692, ZNF695, ZNF696, ZNF697, ZNF699, ZNF7, ZNF70, ZNF700, ZNF701, ZNF704, ZNF705A, ZNF705D, ZNF705G, ZNF706, ZNF707, ZNF708, ZNF709, ZNF71, ZNF710, ZNF711, ZNF713, ZNF714, ZNF716, ZNF717, ZNF718, ZNF721, ZNF726, ZNF727, ZNF729, ZNF730, ZNF732, ZNF735, ZNF736, ZNF737, ZNF74, ZNF740, ZNF746, ZNF749, ZNF75A, ZNF75D, ZNF76, ZNF761, ZNF763, ZNF764, ZNF765, ZNF766, ZNF768, ZNF77, ZNF770, ZNF771, ZNF772, ZNF773, ZNF774, ZNF775, ZNF776, ZNF777, ZNF778, ZNF780A, ZNF780B, ZNF782, ZNF783, ZNF784, ZNF785, ZNF786, ZNF787, ZNF789, ZNF79, ZNF790, ZNF791, ZNF792, ZNF793, ZNF799, ZNF8, ZNF80, ZNF800, ZNF805, ZNF808, ZNF81, ZNF813, ZNF814, ZNF816, ZNF821, ZNF823, ZNF827, ZNF829, ZNF83, ZNF830, ZNF831, ZNF835, ZNF836, ZNF837, ZNF84, ZNF841, ZNF843, ZNF844, ZNF845, ZNF846, ZNF85, ZNF853, ZNF860, ZNF875, ZNF878, ZNF879, ZNF880, ZNF883, ZNF891, ZNF90, ZNF91, ZNF92, ZNF93, ZNF98, ZNF99, ZRSR2, ZSCAN1, ZSCAN10, ZSCAN12, ZSCAN16, ZSCAN18, ZSCAN2, ZSCAN20, ZSCAN21, ZSCAN22, ZSCAN23, ZSCAN25, ZSCAN26, ZSCAN29, ZSCAN30, ZSCAN31, ZSCAN32, ZSCAN4, ZSCAN5A, ZSCAN5B, ZSCAN5C, ZSCAN9, ZSWIM1, ZXDA, ZXDB, ZXDC, ZZZ3

Column: IMT2-4-e70060-s002.xlsx-S16-Unnamed_6
Genes (102): A1CF, ALX3, ASCL2, BCL6B, BHLHE41, CERS3, DACH1, DPRX, DR1, DUSP22, EGR1, ELF3, ESRRG, ETV1, FLI1, FOXA3, FOXF1, FOXH1, FOXP3, FREM1, GFI1, GLI1, HBP1, HIC1, HMGA2, HNF1A, HOXA5, HOXB5, IRF8, ISX, KAT7, KLF10, KLF11, KLF14, LHX1, LIN28A, LUZP2, MAGED4, MEIS2, MIXL1, MYB, MYBL2, NFATC1, NFIA, NFIC, NHLH1, NHLH2, NR1D1, NR6A1, NXPH3, OVOL1, PITX1, POU2AF1, POU3F1, PRDM6, PRRX2, PTF1A, R3HDM2, RBMS1, RORB, RUNX3, SATB2, SHOX2, SIX3, SNAI1, SOHLH2, SOX4, SPDEF, STAT4, TAF1L, TAL2, TBX1, TBX2, TCF21, TCF23, TCF4, TFAP2A, TP73, U2AF1, ZBTB1, ZBTB12, ZBTB16, ZEB2, ZFP41, ZFP82, ZNF264, ZNF273, ZNF37A, ZNF397, ZNF419, ZNF502, ZNF521, ZNF541, ZNF557, ZNF559, ZNF567, ZNF660, ZNF695, ZNF704, ZNF71, ZNF727, ZNF732
